Gene lists read by software from the paper's tables and supplementary files (Rummagene). Names were converted to human gene symbols, whatever the organism studied; row order is not kept.

Genes (14): SOD2, DSC2, STAT4, MMRN2, PKP1, KRT5, CASP14, TCIM, ELN, NR3C2, CCL8, AMH, SFN, CSF2
Column: 12864_2015_Article_2267.nxml--Genes
Caption: infection of bacteria’s or viruses described above. The analysis identified a core set of **2**  Effects of the altered genes after transfection of cells with PEI and control siRNAs on vascular system in the literatureKRT5DSC2CASP14PKP1SFNMMRN2STAT4ELNCCL8SOD2C8orf4NR3C2Contributed to vascular remodeling and target organ damage [40]CSF2AMH

Genes (194): DCLK3, GBP4, PRDM1, C11orf87, CAVIN4, CDT1, CORO6, PLIN2, PPP1R15A, MMP10, VWA5A, ASPN, PGGHG, SH2D2A, CXCL2, KCNN4, SERPINA9, IL18, SCN9A, DUXA, ELN, TMEM25, MMRN2, CD300C, HOXA11, NR3C2, SFXN2, CCL20, SOD2, PRKAA2, SGIP1, TNFAIP6, SOST, ACVR2B, ARHGEF4, KCNT2, RASGRP1, COXFA4L3, TNNT1, STEAP1, ZNF460, DSC2, ANKRD33B, IL11, HOXC10, GPR68, GABRB1, EHF, MROH9, CD248, CCL5, ZNF467, PKP1, PI3, TCIM, DNAH10, RNF207, PTPRR, IL1A, CSF2, LDHD, SLC14A1, CCNB2, CNTN1, SLCO2B1, ANK3, PALMD, TET1, TNC, MID1, EGR2, NHSL1, PKMYT1, EME1, OSBPL7, ANKRD30B, EFCAB3, CENPP, CSF3, CPNE7, RRAD, SLC7A2, RHCG, SHISA3, CAVIN2, PKN3, ANKEF1, MEST, STAT4, BIRC3, UCN2, NAMPT, NOSTRIN, CD34, SYNE3, KAZALD1, WNT2B, TCEA3, RND1, H2AC8, PCDH7, CTSS, PLA2G4C, KRT19, IL36B, SCN2A, LOXL4, THSD7A, CXCL5, PLEKHA6, VWA8, IER3, APOBEC3B, FDCSP, OLR1, CDC25C, TRIM29, GREM2, MALL, PDE5A, FBXL16, NCALD, MUC13, COLGALT2, KIF1A, DLGAP5, CSF2RB, KRT18, CYP26B1, IFIT2, FAAP24, TRNP1, DACT1, MGARP, CHAC1, KALRN, MMP3, SNCG, TNIP3, KLHL4, TRPM2, AMTN, HEPHL1, SLC16A13, CASP14, FES, PILRA, KRT5, RAD51, C1QTNF6, ANK1, IFIT1, DIRAS3, CLDN14, IL1RN, SERPINB2, GDNF, TAGLN3, TNFSF4, PTGS2, CCL8, C11orf96, HDAC9, CNTNAP2, PABPC1L, SPC24, LIPA, VIT, FRY, PPP1R14C, ADGRG6, CXCL8, SFN, VNN1, TPD52L1, NR1D1, RPH3AL, CDH1, SLC22A3, SCG5, CFAP69, NPR3, NPAS1, SERPINB4, IL36RN, ANKRD24, ERCC6L, AMH, IL20RB, ID4, SULT1A1, IL7R, ADAMTSL1, ST3GAL5
Column: 12864_2015_2267_MOESM1_ESM.xls-P_vs_NT-S2-Table_S2

Genes (125): ANKRD1, MUC13, CXADR, GBP2, CCL20, CD274, VCAM1, TCEA3, IFIT1, SERPINB4, TSPAN8, PKD1L1, MEST, ACTC1, PLCL1, LSAMP, PDGFD, UCN2, SOST, KLHL4, IL11, TNNT1, SLC14A1, KIF1A, IRAG1, ACAT2, THSD7A, NR1D1, IL7R, SCN2A, FOSB, KCND2, TNFRSF19, SH2D2A, GASK1B, RAB33A, ID4, IL1A, MALL, LDHD, SULT1E1, DCLK3, CLDN14, ASPN, SLC16A14, GPRASP1, PI3, HSPA2, E2F7, GCKR, TGFA, CLIC3, GREM2, MMP3, LNP1, IL20RB, ZNF467, CTSS, TBX3, IFIT2, FRY, PDE5A, SERPINB2, QPRT, SUCNR1, SEMA4G, SERPINA9, ACTG2, COLEC10, HSD17B6, DEPP1, IL36RN, GABRB1, KCNT2, PCDH7, SLC16A13, SPATA22, ACOT1, NXPH3, RHCG, INHBA, CPA4, LOXL4, RIPOR3, GDNF, MYOZ2, ART4, IL18, MPP4, HEPHL1, CORO6, SLC7A14, LMOD1, TPD52L1, TMEM100, HAS1, CSF2, CSF3, SCIN, PCDH1, ACP3, LRRC46, SLC35F3, RND1, SYNPO2, RPL22L1, MAMDC2, VIT, RASL10B, TNFRSF11A, SULT1A1, PLEKHA6, BCL2A1, GAS1, TET1, MYH10, MGARP, CLCF1, ANGPTL4, LCA5L, KATNAL2, GBP4, CHAC1, NPR3, MNS1
Column: 12864_2015_2267_MOESM1_ESM.xls-PI_vs_P-S3A-Table_S3A

Genes (77): ID1, CEMIP, KCND2, SERPINB2, CORO6, SOST, QPRT, RHCG, KLHL3, MCF2L, HSD17B6, SLC40A1, KCNT2, SLC7A14, NCALD, MX1, CLDN14, GBP4, PCDH7, ANGPTL4, GREM2, RND1, TPD52L1, SCN2A, TET1, GCKR, GABRB1, IFIT1, CCL20, TRPA1, TMCO1, GBP2, PDE5A, DCLK3, THSD7A, SH2D2A, PDGFD, SLC16A13, VCAM1, MMP3, NXPH3, MUC13, FRY, SLC35F3, DEPP1, TGFA, SUCNR1, BCL2A1, DNMT3B, LRRC3, ACTC1, PKD1L1, ACOT1, IL7R, NPR3, MGARP, KLHL4, SERPINA9, MYOZ2, NR1D1, IRAG1, SLC7A2, KCNE4, SCIN, SYNPO2, ART4, PI3, H2AC8, PLEKHA6, LNX1, BIRC3, FAXDC2, NRSN1, SLC14A1, IL1RN, SERPINB4, MAMDC2
Column: 12864_2015_2267_MOESM1_ESM.xls-PD_vs_P-S3B-Table_S3B

Genes (59): IFIT1, CCL20, SLC14A1, SLC7A14, SH2D2A, GBP4, ART4, SLC16A13, GREM2, NR1D1, SLC35F3, DEPP1, PDGFD, NPR3, PDE5A, SUCNR1, MMP3, MYOZ2, DCLK3, MAMDC2, ID1, MGARP, GABRB1, GBP2, HSD17B6, SCIN, TPD52L1, SERPINA9, ANGPTL4, KLHL4, ACOT1, ACTC1, KCNT2, SOST, PKD1L1, IL7R, THSD7A, SYNPO2, PLEKHA6, BCL2A1, VCAM1, GCKR, RND1, IRAG1, QPRT, PCDH7, NXPH3, SERPINB4, PI3, TET1, SERPINB2, CORO6, CLDN14, FRY, KCND2, SCN2A, RHCG, MUC13, TGFA
Column: 12864_2015_2267_MOESM1_ESM.xls-Common_P_vs_PI-PD-S4-Table_S4

Genes (64): HAS3, CYP2S1, NRSN1, MAMDC2, KIF1A, PNPLA3, GABBR2, FABP3, PDE2A, IL36B, VCAM1, MMRN2, ID1, PLAU, TCIM, ELN, SFN, CASP14, IGF1, GCNT3, MYOZ2, SAA2, RGS16, CYP19A1, IVL, BCL2A1, PCDHGB1, PODXL, ELF3, L1CAM, DEPP1, TAGLN3, CFAP69, DSC2, PLA2G4C, TNFSF15, SUCNR1, CNTNAP2, CSF2, RAB33A, CD300C, FDCSP, PABPC1L, ACTC1, PKP1, ZNF185, IL36RN, COXFA4L3, STAT4, NR3C2, KRT17, EGR3, PDLIM3, BIRC3, SOD2, RFX8, CDH5, CCL8, TSGA10, KRT5, IL1RN, GPR4, S1PR1, AMH
Column: 12864_2015_2267_MOESM1_ESM.xls-PI_vs_NT-S5A-Table_S5A

Genes (73): ID1, GABRB1, PLAU, DEPDC1B, SOD2, VCAM1, GCNT3, NCR3LG1, ACTC1, CCL8, MALL, PDLIM3, CCN4, PLK1, HES1, ZNF460, PTGS2, CSF2, PLXNA2, PNPLA3, TSGA10, STX1B, NRSN1, KRTAP2-3, APOBEC3B, AMH, TRNP1, KIF1A, IL36RN, NR3C2, KRT5, TNIP3, IGF1, RASGRP1, ELN, GLYATL2, CYP2S1, MX1, PABPC1L, CLMB, OLR1, KCNJ2, TRPM2, KRT17, MROH6, PKP1, KCNN4, ZNF185, MARCHF10, MCTP1, PODXL, ELF3, SUCNR1, IL36B, GABBR2, KALRN, MMRN2, CXCL2, STAT4, RRAD, CNTNAP2, DSC2, DOK3, SFN, TCIM, IL33R, EGR3, EPB41L4B, TNFRSF11B, SAA2, SLC13A4, CASP14, CDH1
Column: 12864_2015_2267_MOESM1_ESM.xls-PD_vs_NT-S5B-Table_S5B

Paper: PMC4700750
